Paper: PMC10196668
Source: Rummagene, which extracts columns of genes from supplementary tables. Genes are given as human symbols even where the study used another organism, and not in the table's order.

Column: supplementary_table_2_ddad024.xlsx-Table_S2-Unnamed_2
Caption: for multiple testing (q < 0.05, P ≤ 6.7 × 10−6; Fig. 1E and **Supplementary Material, Table S2**)  Click here for additional data file
Genes (36): ARL15, AXIN1, CADM2, CASP3, CFAP298, COL6A3, EVA1A, EZHIP, FAT1, KCNH4, LMAN2, LYRM4, METTL24, MT1A, MTARC2, MYO9B, NPR3, NSMAF, PLCB3, PRDM6, PTPRN2, RAP1A, RRAS, SALL1, SEL1L, SIPA1, SLC25A30, SMIM15, SPRED1, ST6GALNAC3, TLE3, TRAPPC9, TRIB2, TRIM26, YDJC, ZNF331
